Gene lists read by software from the paper's tables and supplementary files (Rummagene). Names were converted to human gene symbols, whatever the organism studied; row order is not kept.

Genes (5): SOX2 ALDH1A3 POU5F1 ALDH1A1 NANOG
Column: ADVS-12-2407426-s001.pdf-5-Gene

Genes (5): SIRT1 ITGA6 DKK1 EGF SAV1
Column: ADVS-12-2407426-s001.pdf-7-CD44

Genes (23): ARID5B PDCD4 CCL2 GALNT5 PRSS22 LOXL4 PLAAT4 CREG1 SERPINE2 XDH GBP4 AKR1C3 SULT1C2 CHRM3 IDH1 BNIP3L EPS8L3 FN1 PPP1R14D VGLL3 NEK11 RDH10 PCSK6
Column: ADVS-12-2407426-s001.pdf-8-DDR1

Genes (52): NPR3 HUNK HAS2 CCDC86 ELN MMP9 G0S2 IRF8 GALNT3 CEMIP EPHB1 HHEX NCAM1 C1R FSTL5 AURKB KISS1 TP53INP1 UBE2S CIMIP2C CRMP1 RECK KCNC1 NRGN ROBO4 COL14A1 PLAAT1 ARHGAP44 PDGFRA TMEM47 P4HA3 ITGA11 CRYAB ABCG2 AFF2 ITGA9 CSF3 DIRAS1 AURKA LRRC15 LOX DEPTOR ITGBL1 HPCAL4 GLT8D2 CALD1 COPZ2 SHANK1 PSCA LBX1 CALB1 ZNF114
Column: ADVS-12-2407426-s001.pdf-10-Unnamed_2

Paper: PMC12061297
